Gene lists read by software from the paper's tables and supplementary files (Rummagene). Names were converted to human gene symbols, whatever the organism studied; row order is not kept.

Genes (6): C2 C3 C4A C5 C6 C7
Column: 11517_2024_Article_3113.nxml-Table_1-Unnamed_0

Paper: PMC11330378
